Paper: PMC9683032
Source: Rummagene, which extracts columns of genes from supplementary tables. Genes are given as human symbols even where the study used another organism, and not in the table's order.

Column: Table1.xlsx-Supplemental_Table_3-Gene_name
Caption: Click here for additional data file
Genes (424): ABCA12, ABCB1, ABCG5, ACD, ACTA1, ACTC1, ACTL6A, ADA2, ADAMTS1, ADAMTS18, ADCY3, ADPRH, AFAP1L2, AGAP2, AGT, AK4, AKR1C3, ALOX5, ANKRD20A1, ANKRD30BL, ANKRD65, APBA2, APCDD1, APOLD1, ARID3B, ARID3C, ARPP21, ARSJ, B3GALT5, B4GALT1, BARHL2, BCAS1, BCOR, BEND7, BID, BLACAT1, BMPER, BOK, BTG1, BTG3, C1QTNF3, C6orf163, CACNA2D1, CACNG4, CADPS2, CASP10, CBFA2T3, CBLN1, CCDC13, CCDC150, CCDC169, CCDC85C, CCL2, CCNI, CD44, CD9, CDH10, CDKL5, CDKN3, CEBPD, CENPH, CENPVL3, CFAP299, CFAP47, CGAS, CHL1, CHRNB4, CLDN10, CLDN5, CLEC2B, CLEC3B, CLIC4, CNN1, COBL, COL10A1, COL12A1, COL19A1, COL3A1, COL8A1, COL9A2, COLGALT2, CORO7, CPNE2, CPVL, CREB5, CRIM1, CRTAM, CRYL1, CSF1, CTPS2, CXCL14, CYBRD1, CYP2S1, CYS1, DCN, DDR2, DDX60, DEMA1, DISP3, DLG1, DNAH12, DOC2A, DRAM1, DUSP23, EDN3, EFNA1, EMP1, EOGT, EPAS1, ERBB3, ETV1, F3, FADS3, FAM181A, FAM181B, FAT2, FBLN2, FGF5, FGFR3, FLRT3, FLT1, FMNL3, FOS, FOXO1, FRMD3, FRZB, FSTL3, FUT1, FXYD6, FZD7, GABRA6, GABRD, GADD45B, GALNT15, GALNT5, GAP43, GAS1, GAS7, GATD3, GBP4, GCNT4, GCSAML, GDF10, GDF9, GDPGP1, GJB6, GLIPR2, GLRA2, GNG11, GPR22, GPR39, GPR83, GPRIN3, GRAMD2B, GRID1, GRM5, GSTZ1, H1-3, H2AC4, H4C12, HAP1, HES1, HES4, HLA-DRA, HNRNPA1L3, HSPA1A, HSPA1B, HVCN1, ICAM2, IDUA, IFIT2, IFITM3, IFNAR2, IGFBP4, IGFBP7, IKBKE, IL17RB, IL1R1, IL33, INTS6L, IQGAP1, IQUB, IRF1, IRF7, IRX1, JAZF1, JUN, KBTBD12, KCNA1, KCND2, KCNJ6, KCNK5, KCNQ4, KCNT1, KIF25, KLF3, KLF7, L3MBTL3, LAMA3, LAMA5, LDB3, LDLR, LDLRAD3, LFNG, LGR6, LIMA1, LIPJ, LPAR4, LPCAT2, LRR1, LRRC3B, LRRC4, LRRC61, LRRK1, LRRTM2, LRRTM3, LTB4R, MAFK, MAGI3, MAP1LC3B2, MAP3K7CL, MAP6D1, MASP1, MEIS3, METRNL, MKRN2OS, MPP3, MRGPRF, MSI1, MYD88, MYL3, MYL9, N4BP2L1, NAB2, NAV2, NECAB2, NECAP2, NEDD4, NEDD4L, NEUROD1, NEUROD2, NFATC4, NFKBIZ, NGFR, NHERF1, NIBAN2, NKX2-2, NKX6-3, NLRC5, NR4A1, NR4A2, NREP, NRN1, NRP1, NT5C, NTNG1, NTSR2, NUDT17, NXPH3, OLFML3, OR2AG2, P2RX5, PAK6, PANX2, PAQR4, PARD3, PAX6, PCBP3, PCDH19, PCDHA2, PCSK5, PCYT1B, PDE1A, PDE4B, PDGFC, PDGFRB, PELI1, PELI3, PEX11G, PGM5, PHEX, PHYHIP, PILRA, PIRT, PLAAT3, PLCL2, PLEKHG4, PLEKHG4B, PLIN3, PLK3, PLP2, PLXNA2, PPP1R14A, PRAG1, PRDM1, PRELP, PROCR, PRRG3, PRSS3, PRUNE2, PTPRD, PTPRN2, PYGM, RAB26, RAB34, RAG1, RANBP17, RASGEF1C, RBM14-RBM4, RBM46, RCAN3, RCE1, RELN, REST, RFX8, RGL3, RGS19, RHOB, RHOV, RIMS1, RNF212, RNF43, RPS6KA1, RYR3, S100A10, S100A11, S100A6, SCHIP1, SDS, SEL1L2, SEMA3B, SEMA3C, SEMA4C, SEPTIN1, SEPTIN9, SH2D3C, SH3BP2, SH3GL3, SHCBP1, SHISA8, SIGIRR, SIRPA, SIRPB1, SLAIN1, SLC16A9, SLC24A4, SLC25A18, SLC2A10, SLC7A11, SLC8A2, SLITRK4, SMIM3, SMPD2, SORCS1, SPATA22, SPHKAP, SPP1, SPRY2, SQOR, SRGN, SSTR2, ST18, STARD13, STKLD1, SV2B, SVEP1, SYNPR, SYT9, SYTL1, TEX12, TGFBR3, THSD4, TIAM1, TM4SF1, TM4SF18, TMEM139, TMEM150A, TMEM163, TMEM171, TMEM176A, TMEM200A, TMEM86A, TMEM98, TMSB4X, TNFAIP8, TNFRSF10B, TNFRSF1A, TNFSF10, TNFSF4, TNNC1, TOR2A, TPGS1, TRAIP, TRIM22, TRIM47, TRIM65, TRIP10, TTC9B, TYRO3, TYW1B, UCP2, UNC13C, UNC93B1, USH1C, USP44, UTRN, VIPR1, VSNL1, VSTM2B, VWC2, YIPF7, ZBTB8A, ZFP36, ZFPM2, ZIC1, ZIC2, ZIC4, ZNF250, ZNF521, ZNF600, ZNF696, ZNF729, ZNF823, ZP2
